Paper: PMC7818529
Source: Rummagene, which extracts columns of genes from supplementary tables. Genes are given as human symbols even where the study used another organism, and not in the table's order.

Column: etm-21-03-09642.nxml--Unnamed_0
Caption: 30 sec. The primers used in this study for gene amplification are listed in **Table I**  Sequences of primers used for PCRGeneCOL1A2COL3A1ACTA2TGFB1CTGFTIMP1POSTNGAPDH
Genes (8): ACTA2 CCN2 COL1A2 COL3A1 GAPDH POSTN TGFB1 TIMP1
